Gene lists read by software from the paper's tables and supplementary files (Rummagene). Names were converted to human gene symbols, whatever the organism studied; row order is not kept.

Genes (1211): STXBP5L, PDYN, RBM3, ACOT7, NRXN3, PITPNM1, NUP133, LDOC1, GABRA2, BLCAP, CNNM2, ATP13A2, PI4KA, FAM234B, DCTN1, DPY19L4, ANKRD26, BAIAP2, LMTK2, ATP6V0D1, RELA, LIMA1, CLTB, GARRE1, GLRX5, MLF2, RANGAP1, APBB1, COX5A, PIGZ, RHO, CHD1, RAB40C, SOD1, ECI2, CDKN2C, RBM7, STS, ANKRD2, RYR2, IGFBP7, BACH1, RNF41, CACNA2D3, BTG1, LARGE1, GRM5, PHC2, SYNJ1, RIOK3, SLC24A2, CEBPD, CALM3, SLC25A22, TBC1D15, CLTC, CHST1, SPARC, SULT4A1, PDK2, NXT1, SSTR4, MRAS, MGAT3, FLT3, PAK1, BTRC, COX6C, SSR1, ARHGAP44, DHX40, DDAH2, APBA3, SMAD1, CMTM6, ATP5F1C, CDH18, CALM1, ELAVL1, RNF216, PRKCG, MYD88, NOLC1, YARS1, CTIF, OPA1, SERINC3, PPP4R4, RGL2, MEX3C, PTCH2, ZNF20, RIMBP2, RHCG, FAM153A, PXDC1, RNF208, EPB41L1, RB1, WNT7B, PSD3, MEPCE, KRT4, SLC2A6, CAMTA2, VSNL1, CBX3, SLC12A9, DYNC1LI1, PPFIA4, TRIM8, MSRB1, CPLX3, CSTPP1, SYNDIG1, DYNLT1, CACYBP, PLA2G3, TRIM14, CEND1, WDTC1, NDST3, NRGN, DAG1, SMPX, DUSP9, ITPR1, TJP3, EFNA3, KCNN1, POLR2J, AP2A2, CAMK1G, TMX1, SNU13, GNB5, PLEKHM2, SLC27A2, SCG5, HS2ST1, RAP1GAP2, MTUS2, YPEL5, PIP5K1C, GOLPH3, SYP, CDH8, FPGT, SLC22A1, BCAS4, ENTPD4, RAPGEFL1, DDR1, CHGA, ATP5F1B, SERPINI1, HLA-C, RPS2, CD6, ARL8B, OSBPL1A, TTBK2, PITPNB, LARP6, TBR1, CD63, ATP6V1E1, SCN10A, WASF1, RNF220, TMEM59L, NCS1, CASP10, GRM1, CPLX2, RAB26, BBS7, MARK4, THRB, MAP2K1, PLEKHA1, HLA-A, TCF25, ALDOA, ATP6V0E1, AP1M2, PPP1R7, NBL1, NEFM, MPP2, PRKAR1B, TOR3A, FAM114A2, NOX5, HNRNPH1, ERC2, SEMA4F, GATAD2A, PRRG3, LSM7, MGST3, CDC42EP2, ABCC8, SPDEF, THOC2, KCNA3, CDS1, MAT2A, GEMIN7, RALYL, BUD31, WNT10B, CLSTN1, HTR4, MTMR9, KCNA4, BAZ1A, NPTXR, GRK2, GAD2, SPP1, KLK7, FAM171A1, MAST3, ELAPOR1, RAB11FIP2, TYR, KLC1, DDA1, SV2C, PPFIA3, ACTR10, GSTK1, ALG8, NPTX1, MFSD1, URM1, OSBP2, PSD, PRPF40A, BSCL2, DLG4, CAP2, ITPA, ENTR1, NKIRAS2, KRT17, ST8SIA3, ZNF140, HOMER1, CISD1, KCNV1, CDK2AP1, PDE4A, MAP1S, TP53, UNC13A, TNNT2, BCL2L2, MAP2K4, CDK5R2, RPN2, CROT, ATP6V1A, ADAMTS8, CRYZL1, TPPP, NRIP2, MADCAM1, SYT1, ABR, R3HDM2, UROS, RUSC2, NRN1, DBI, DHCR24, AP3S1, GATB, PAK3, SETD3, AIMP1, GCC2, EPCAM, HRH3, CTNND1, VGLL4, CLCN4, CTNNA1, SAP30BP, IQSEC2, PLPPR2, DCHS1, HABP4, KLC2, FHOD3, ASTE1, PREPL, PCMT1, CEP170B, GLRB, RBBP8, SH3BP2, POU6F2, FBXO40, ZSCAN9, NES, DEK, SCNM1, TRIM17, HLA-B, LBR, KCNAB2, KLHL3, PEX12, POPDC3, CYBC1, CACNA1G, PCBP3, AGTPBP1, GABRA4, STOML1, PADI3, ADRB3, CAMK2N1, SPTBN4, PTPRN, PTPRT, MYL10, FLRT2, MDH1, ENTPD6, TYRO3, CERS6, PNMA1, GABRD, LMO7, CRHR1, COX7A2L, KIF3A, SNPH, ZNF44, PDE1A, TAC3, CSRP2, TMEM123, KIAA0319, PDIA4, AP3B2, MYOC, CGREF1, SV2A, PAK6, MTCH1, MMS19, SLC25A14, PDP1, ZFR2, DOC2A, ATP6V1B2, FABP3, OPRK1, BCL10, SNCG, MAPK8, CYFIP2, GRM2, PITRM1, CDH12, PPFIA2, PEX5L, NDUFB8, DRD1, RS1, EHD3, ISCU, R3HDM1, CALB2, ID3, GLS, BEX1, ATP6V1C1, NSF, SBF1, LHX6, HLA-F, ZNF3, SV2B, SLC9A6, CCDC85B, YWHAH, AFF2, RNF43, LMTK1, MAPK3, NME4, INPP4A, TSPYL1, PPIB, SSX2IP, REEP5, ZCCHC8, OPTN, RTL8C, KCNJ12, PPP1CB, TRHDE, GNPTAB, MAPK8IP2, ZFYVE9, PHLPP2, ANK3, CYP2A13, ANKMY2, FTO, ADGRB2, CBX6, TSPAN13, GYPB, COL4A1, PIN1, PIP4K2B, ADTRP, MAPK9, WDR47, HSP90AB1, ELF1, MRM2, C6orf62, KLHL20, CHD5, TMEM248, CEBPZ, PVR, MGLL, RAP2B, POGLUT1, CD22, DNM1, RNF138, ABHD3, SSTR2, GRIN2A, HPS5, ZDHHC4, IDH3A, GABARAPL1, NEUROD2, OXR1, FCGRT, TAGLN3, CA7, CPN2, HOOK1, ATP2B1, PINK1, DMTN, P4HTM, INPP5J, ZNF701, DDX5, BTBD8, ANKS1B, SNCA, MYO5A, OCA2, TFF2, SGPL1, CNKSR2, PPP2R5B, APBA1, CD9, NELL1, KRT31, ODR4, RAB3A, ANK1, DECR1, TRIM44, DLG3, KCNG1, CALY, DNAL4, CRH, ATP8A2, NUDT1, TRAF3, NMNAT2, NPTN, NDEL1, PATJ, CDH9, HLA-G, CACNA1S, TUBA4A, TRIM23, ADRA2C, NEDD4L, FAAH, SNX6, PKN2, GRIN2B, RDX, DPYSL3, SUCO, CPSF4, TSPYL2, RUNDC3B, SERBP1, RUNX2, ATP6V0C, GOT1, LRP10, GABRA3, TM2D3, ADAM23, RNPEP, DENND1B, RIPOR1, TERF2, HMGN1, GRIN2C, TOLLIP, RPLP2, KCNAB1, FBXL2, MC4R, KCNQ3, HSD17B10, KCNB2, PRNP, BAZ1B, PLD3, ADAM11, TNNT1, PRKACA, SLC6A13, NAGPA, ZNF136, ESR1, AFF3, AP3M2, PFKP, ARTN, IFNAR2, PRKAB1, RB1CC1, PHYHIP, YWHAB, MAP1A, TRAFD1, BFSP1, FGF21, CNTN6, ELAVL2, ULK1, MMD, CYP20A1, CDK5, HNRNPK, RTN3, AP2M1, ABCA1, DUSP26, PSME2, AMPD2, KRIT1, GABRB2, HLA-E, TESPA1, SLC4A2, CPNE6, MAP4K2, PLCL2, PRPH2, SCN2B, STAR, MAPK1, SYT13, MYO9A, RAB3B, PPP4R1, WDR7, HHLA2, GNAI2, PORCN, HPCA, KCNJ3, HAO2, EPHB6, UIMC1, SEMA6B, PPP3CA, STAG2, PIM2, OTUB1, TRIM3, LITAF, H3-3A, SORBS2, GLS2, RAP1GDS1, VTI1B, LYPLA1, METTL18, TSPOAP1, TOMM20, DDN, CTDSP1, ASPHD1, STYK1, IDH1, MAST1, SNRPB2, GPX7, DDHD2, ATP5IF1, MAPK6, SLC25A12, INTS15, AKAP11, PCDH7, PDZD7, RIPK1, C2CD2L, INPPL1, AP1S1, PCSK2, DNAJC6, NBEA, ZMIZ2, FASN, RETREG2, F2R, DLGAP2, HOXB1, BMERB1, SREK1, HCN2, KCNJ6, TSR1, TSR2, ATP6V0A1, ASIC2, PPA1, PTTG1IP, COX4I1, SMCHD1, ATP5MJ, CPNE3, DRP2, ICE2, USP25, SHANK2, FBXO34, RGS4, MYT1L, GNG5, NAV3, GH2, ANXA11, STAT4, NECTIN1, TSLIG3A, HAGH, LIG4, MADD, SH3GL2, ZMPSTE24, FEZF2, WEE1, GUSB, BASP1, NUP214, ADRB1, INPP5A, NECAB2, YBX2, SCP2, PRR14, PTPN4, ECHS1, ELF2, TYRP1, GRM7, ITPRID2, CAD, TMEM268, NOL8, WASHC4, AAMDC, CNGB1, RCC1L, VAMP2, ABCD3, SMARCE1, TMEM87A, HTR2A, PPIP5K1, LANCL1, RAB31, G3BP1, USP12, CACNB3, POLD2, LDB3, KIFBP, CRY2, HSFX1, SLAMF7, USP8, RBFOX1, CCDC92, SSR2, NIPAL3, FAAP100, PDE4DIP, ADGRL1, ABHD8, RTN4, SLIT3, SLC35D2, BAIAP3, SYT5, FAM20B, C14orf132, DDX39A, SYNCRIP, NPAS1, KIFAP3, STXBP1, SCN8A, NECAP2, NKRF, ZNF215, ALPG, GGT1, KHDRBS2, HNRNPUL1, FCHO1, C10orf88, ZNF365, SPTBN1, STAU2, PRMT8, SNRNP200, EPS8, CANX, FSTL4, HNRNPA2B1, ELOVL5, SNAP25, FKBP1B, P2RX5, NCKIPSD, PIGG, KIF5C, SPTSSA, CMAS, RRAGA, SLC9A2, BDNF, MBNL2, CACNA1B, HMGB2, CCKBR, EIF4A2, HBP1, TMEM33, ITGAV, TCTN1, INPP5F, NCK1, VIPR1, NKAPD1, HBQ1, ABHD4, CRELD1, ZNF12, RHOBTB2, TEX13B, QKI, THADA, HAS1, RASGRF1, IGHMBP2, HSPB3, PPP1R13B, ICAM5, TPST1, ARF3, MAPRE3, SLC68A1, PNMA2, EMX1, SH3GLB2, RBM28, ENO2, SH3BP5, SLC41A3, TMEM74B, HNRNPC, PGLS, APH1A, GNG3, SPIN1, CDH22, UGP2, COA4, TEX11, NEFL, SOX2, ITFG1, HK1, RUSC1, MAPRE1, MYCBP2, PCLO, FAM111A, PTGES2, ANKRD55, HSPH1, ENC1, PRSS3, PDCL3, CRYM, CHAC1, PICK1, YWHAZ, RGS14, ENSA, INA, GHITM, RIMS3, NCSTN, KCNS1, TSPAN6, DNAAF5, GNG13, MTX2, PRAMEF9, UNC119B, DENND4C, SREBF2, RTN2, SLC30A3, MAP3K10, MSN, RASSF1, RNF11, RAP1A, EDIL3, MED17, INTS12, ATP6V1G2, IDI1, PLPPR4, SST, TSPAN1, PPL, PPME1, LIN7B, ACTR3B, SLC17A7, NEUROD6, SPG11, CADPS2, UQCRB, GRK3, HMGN4, GNB2, CPEB1, ERBIN, SLC12A5, AGPAT5, C1orf21, CAMK2A, NRG1, CRHBP, SNX5, AKAP5, TMEM267, NFE2L2, CNPY3, HDGFL3, KIF5A, MLLT11, ST6GALNAC5, LAMP2, PTPRK, CACNG2, PPP2R2D, APOO, PSMC1, GNAL, BNIP2, CSK, DOCK9, DRD5, KATNB1, SOWAHC, NECAB3, DYNLT3, NECAP1, CDC23, IDS, PCNA, KIF3C, CLIP3, PTPN13, FDFT1, ABCA4, DNAJC28, ELOVL4, CACNA1I, RAB8A, SLITRK5, DAGLA, EXTL1, SFTPC, VEZF1, DDX24, RAF1, LPAR6, CEP15, SMC5, SGSM2, ARPC5L, RHOF, ATP1B1, SEMA4A, PDE1B, KLHL26, CDC73, CHSY1, NDRG3, CYRIA, ATP6V1D, PCYOX1L, RNF130, TMEM184B, PLEKHB2, PRKN, RHBDL1, PLEKHF2, MATK, TNFRSF1A, FUT1, HIF1A, IRF2, CCK, PTPRM, SCAMP1, RGS20, SLC25A13, KCNC1, SYNGR3, KCNMA1, CDKL1, LAP3, ABCB9, CBX7, FABP6, CABP1, DYNC1I1, CNNM1, CDH7, METAP2, ZBTB20, JAG1, AACS, RPS6KA4, KIAA1549L, RELN, KRCC1, FUT3, AMPH, CNN3, PLXNB2, GABRG2, PLCB1, SH3PXD2A, SERPINB6, ATP2B3, WNT8B, WBP2, IFRD1, HECW1, C1orf216, ADAP1, BSN, SYN2, NRIP3, ATP8A1, PPP3CB, TERF2IP, ZC3HAV1, SGSM3, AUH, GART, CACNA1A, KDELR2, B4GALT6, CNTNAP1, ARMCX6, SCAMP2, SERPINA3, CDKL2, SF3B4, STXBP6, SLC7A4, KCTD3, TUBG2, BEX3, PTK2B, HSPA12A, GRIN1, CLSTN3, DGKZ, SCN2A, HTR5A, MICAL2, ANO3, HTR2C, SLC6A15, ZFAND3, RAB9A, PHACTR1, CHFR, ZER1, STAT3, CDKN2D, RO60, UCHL1, RTN1, LGALS3BP, AVPI1, PRB3, MMP17, RBFOX2, EPHA5, PARM1, MCF2, ANXA5, SP3, FUBP3, IKBKB, ABCB7, PARP4, ABCG4, YES1, HPRT1, SNCB, PUS7, GIT1, CAMKV, DCPS, SPTBN2, PLK2, GOT2, NDUFV1, MSC, IQSEC1, PDIA2, OXCT1, PTPN3, PTPRR, PAK1IP1, NMI, CPNE7, ARHGDIB, MBD2, HPCAL1, CLNS1A, VAMP1, ITPKA, MAN2B1, ATP1A3, PSMB8, TNPO1, CYB561, TM9SF1, FAM131A, CASP3, EIF2AK3, ADCYAP1, ALOX12B, RFXANK, EPS8L1, EFHD2, KIF17, FGF13, DOCK3, MBOAT7, RAB27B, ADARB1, HDAC1, CCDC177, PGRMC1, TMED5, DKKL1, FAIM2, SSBP3, BEGAIN, ATP6V1H, BCL11B, RP2, ALDOC, LRP8, TCF12, XK, NR1D1, GABRA1, ELK1, FKBP8, ATP6V0A2, NOS1AP, CAMKK2, STX1A, JAM2, DTNB, FAM13A, GDF10, NCDN, PADI1, DBR1, CYP26B1, AAK1, VPS35, GALNT1, ADAM17, ZNRF4, HNRNPAB, GAL3ST4, RAB11FIP5, NEURL1, PTPRN2, TXLNA, DLGAP1, PFKM, BEX4, TBC1D9, PALLD, PIP4K2A, BTNL3, PRKCE, GREM2, CABYR, ENTPD3, FBXW7, JPH3, PDE2A, RARG, HPCAL4, SOSTDC1, CPT2, RASAL1, AK5, TSPAN5, FIG4, RNF123, SLC1A6, FDX1, LSM14A, RRP15, LCMT1, SLC16A1, DNAJC12, CAMK4, KCMF1, SPOCK1, BBLN, BARD1, MEF2B, RBP4, CIT, PPP3R1, ADAMTSL2, ACTR1A, FBXL15, GUCY1B1, ABLIM3, VPS53, KCTD5, KRT81, KCND3, ZNF430, GPI, PTPRZ1, KDM3A, HS3ST2, RRAGC, TMCO1, ABCD4, ARHGEF6, CAMK2G, SRBD1, CACNB1, NDUFA8, WSB2, LPCAT4, SEC61A2, OAT, SEZ6L2, NR1I2, SLC39A1, SLC8A2, TRIM37, RIMS2, DOK4, PTBP1
Column: 1471-2164-11-S3-S16-S1.xls-significant_genes-The_list_of_1236_significantly_differentially_expressed_genes
Caption: A total of **1**  Additional file 1A total of 1236 genes were significantly differentially expressed by both T-test and Mann-Whitney Test after Bonferroni correction for multiple tests. The top 10 enriched GO terms and the first 2 significant GO terms clusters were given in sheet 2 and sheet 3, respectively  Click here for file

Genes (654): EPHA5, STARD13, CNNM2, TCEAL2, BEX1, SH3GL2, HRH3, ANGPTL3, PTPN4, EPS15, BANP, ATP13A2, PLCH2, G3BP1, KCNA1, CHGB, RPL39, FAM184A, NMI, RO60, CCDC85B, PRKAR2A, ITPKA, GAD2, CCDC92, DDX25, RAPGEF3, H3-3A, PIP5K1C, CTDSP1, CADPS2, CAMTA1, CACNA2D3, TSPAN5, EFNA3, MAP2, AAK1, CCK, RAP1GDS1, STXBP1, PRPF40A, ETAA1, PAK1, CRYZL1, RAB3A, TRIM23, STAR, PLXNB2, NCDN, RNF208, NUP214, KCNAB1, CCKBR, ZNHIT1, PHC2, CRYM, DRD5, CSNK1A1, PSMB8, SEC61A2, MGAT3, NAP1L2, CASP3, IFRD1, DOCK9, DNAAF5, PAOX, ZDHHC4, EVL, CCNA1, SSR1, SOD1, PDIA4, NEFL, TOLLIP, CACNA1A, PDE4DIP, PGLS, SLC7A10, CALY, TUBB2A, UROS, GLS2, FAAP100, NECAP2, PPFIA2, DNM3, CABP1, DMXL2, KRT81, VIP, UBE2O, GABRB2, MCF2, C2CD2L, RNF6, APH1A, PPP3R1, SPP1, CBX3, DDX5, IL12RB2, NUDCD3, BTBD8, FBXO9, SYN2, COPB2, DNM1, KRT10, SCAF11, PTK2B, CLNS1A, SH3BP2, CLSTN3, BNIP2, PKN2, CAMK2N1, CRTC1, PLCH1, GNPTAB, DYNLT1, HERC1, GRM7, LMAN2, PAK3, RAB40B, RALY, YBX1, BLTP1, ABCB9, TUBA4A, GART, ITPR1, SNCG, SNAP25, HLA-G, TMEM74B, PHACTR1, SORBS2, RBM7, JAG1, OCA2, SARAF, ATP6V0D1, NIPAL3, SPG21, HNRNPH1, PHLPP2, GNB5, RGS4, ZNF20, KIFBP, LRRTM2, SRBD1, SH3GLB2, COPZ1, HNRNPUL1, UCHL1, SP3, SF3B4, PPP4C, PLD3, DAB1, SNCA, SYNGR3, PFKM, G6PC3, AGTPBP1, ELOVL5, SLC12A5, PARD6A, GRM5, BTG1, KIF1B, HMOX2, GPR50, SRSF9, NME4, CABYR, DDX24, CDC42EP2, ENPP2, SNRPG, DYNC1I1, ZFAND3, SMCHD1, ENSA, RP2, CYB561, CEBPD, CD63, RGL2, CHN1, APBA1, ADRA1A, NCSTN, ATP2B3, PEX5L, TRIM3, MRM2, PIGG, CACNB1, SSTR2, ANXA3, FBXO2, HBE1, DRD1, MADCAM1, CPNE6, RASSF1, DOC2A, AP3B2, SLC13A4, CAMTA2, SLC9A1, MBOAT7, CTNNBIP1, DDAH1, KCNIP2, RBFOX2, FCGRT, TP53, UMPS, KCNJ6, BAIAP2, TMEM87A, MGAT5, NES, CSTPP1, GPX7, DAP3, EGR4, CRHBP, RAPGEF2, LY6H, GPD1L, SLC22A17, RAB26, FBXL15, WSB2, EIF4A3, KCNMA1, NRGN, MRTFB, HIF1A, RTN1, CLTB, SEMA4A, CYP20A1, WIF1, GPRASP1, SNRNP200, SH3GL3, ADTRP, RAB11FIP5, CBFA2T3, ABCA1, SLITRK5, TSPYL2, PRKN, OTUB1, KCNJ4, CD1A, SERBP1, RELA, AAMDC, BCL7C, ELAVL1, HCN2, SLC27A2, PDX1, HBP1, RAB8A, EPCAM, PCMT1, ANO2, ANXA5, RASAL1, WDR37, FRS3, CHN2, SHTN1, USP11, PITPNM1, TSPAN6, SNRPB2, ELOVL4, RBM28, ZCCHC8, SLC6A1, PGBD5, ABHD4, SNX5, CPT2, CHFR, PTCH2, DHX40, FDFT1, MACROH2A1, OGDHL, OMG, STXBP5L, APBB1, MAPK9, MYCBP2, EPB41L1, PHB1, MPL, ENTPD6, LMTK2, ACTR1B, OPTN, CACNA1B, COPB1, PTGER3, PPP4R4, NEUROD6, PJA1, ANK1, TPM3, TUBGCP2, SPTBN1, KCNK3, NPTN, DGKZ, GRIA2, CAMK2B, HMGN1, CACNB4, WASF1, MGST3, RASL10A, ARHGEF9, SCAMP2, GNB2, JAM2, LDOC1, TMEM59L, GNAI2, UBE2E1, PAH, GRPR, SEC61B, GPR22, CHGA, PPP2R5B, PTPRK, PARP4, YWHAH, LRP10, CSRP2, UIMC1, SREK1, HIVEP2, LAMP5, SLC39A1, NSF, ABCC5, CNKSR2, RPN2, TNIP2, SOX2, INPP5J, CCDC28A, CDC42, CDS1, FBXL2, B3GNT4, SLC25A13, NEFM, PNLIPRP1, AKAP11, ATP6V0E1, CAMKV, DNAJC12, RPLP2, FUBP3, PPP2R2B, GUSB, FCHO1, KCNK12, TEX13A, HMGB2, AVPI1, EVPL, ZMAT4, SRPK2, THOC2, DCTN1, AKAP5, GHITM, YPEL1, HPCA, SLC25A12, TMEM33, ITFG1, IDS, RTN2, RPLP1, LPCAT4, PTPRZ1, PRKCB, WFDC1, DNAJC28, NEFH, PFN1, BAIAP3, SYN1, BEX3, GATB, PLCB1, APC, PLK2, MYT1L, FRY, DOP1A, PEBP1, KCNA3, CD9, LMTK1, KIAA1549L, MAP2K1, SCN8A, CDC73, NPY, CDKL2, EDIL3, CHD5, SOBP, IL1RAPL1, SLC12A9, LARP6, RBBP8, BSPRY, TMCO1, GRIN2B, PTGDS, ANKRD55, SERPINI1, GNG5, BIN1, PRKG2, PPP3CB, STX10, POLD2, CAD, AMPH, RPL36, FKBP1B, ATP6V1G2, CNPPD1, PLCL2, KCNN1, SLC4A2, EMX1, THRA, NDEL1, CLIP3, ELAVL4, AUP1, GABRA2, CSRNP3, SPDEF, KLHL26, CNNM1, TESPA1, GAL3ST4, ROGDI, ECI2, GLRB, CHRNE, EEF1A2, PTPRB, HERC2, SNU13, NXT1, KCNA4, SLC35D2, ADAP1, SERPINA3, ASTN1, MFSD1, LGI1, SYT5, RELN, BAZ1A, PCNA, GNG3, NIPSNAP3B, SPTBN2, DCAF6, SEC11A, TRAM1, ATP6V1B2, STAG2, CAMK2G, ATP6V1E1, SLC25A4, PTTG1IP, SPTBN4, TRAF3, MAPK10, AUH, RAB27B, THADA, TNFSF9, NECAB2, ATP5IF1, ATRAID, RIPOR2, HTR4, RAB9A, ZNF771, BARD1, PDZD7, MBNL2, SNAP91, RIMS2, ELF2, LIN7B, CTNND1, PIGZ, TRIM14, DCHS1, SLC30A3, NISCH, TMED5, SV2B, SCN10A, PRKAG2, RHOBTB2, KATNB1, APBA3, DUSP8, PRDX4, HSD17B10, DYNC1H1, TRAFD1, GRM3, PATJ, DOCK3, NELL2, NPTX1, TRIM36, INPP5F, ATP6V0C, BAZ1B, RAP1GAP, DDHD2, STAT4, TRIM17, IQSEC1, IFNAR2, TYRP1, ZDHHC14, GOT2, CHST1, STK25, HLA-E, MDH1, TM9SF1, ARMCX6, IKBKB, RGS7, RAB3GAP1, NELL1, DERL2, RHOC, ANKS1B, HPRT1, SEC61A1, ANK3, ATP1B1, CDK2AP1, ARAF, STMN2, SSR2, AGPAT4, SV2A, PCDH9, OXR1, CAMK1D, TM2D3, TAGLN3, PSME2, CMAS, ADAM17, VSNL1, PPIB, CLUL1, KIFAP3, FBXW7, RUSC2, EIF4A1, ATP6V1H, METAP2, ABCD4, MAP3K10, SOSTDC1, SIRT5, CDH18, HLA-B, CYB561D2, CYBC1, STYK1, KLC1, PRAMEF9, SLC6A15, FAM114A2, RBPJL, ID3, TOR3A, ISCU, LAPTM4A, CEP15, DDX56, VIM, ATP6V1D, TMEM248, PDIA2, OLFM1, TNFRSF1A, DEAF1, RPS6KA4, SETD3, CNN3, KCNB2, NFE2L2, MAST1, RAPGEF5, INTS15, FEZF2, COL4A1, VPS35, MMD, FLT3, RTN4, CNGB1, CA11, HTR1E, LRRK1, P2RX5, CEND1, ARHGDIG, SMPX, PEG3, SYNCRIP, UGP2, STAU2, ASPHD1, SERPINB6, MYL6, WDR47, SLC1A6
Column: 1471-2164-11-S3-S16-S4.xls-Sheet1-Gene
Caption: For predicted targets in miRBase, we found 1,09**4**  Additional file 4The 1,094 matched miRNA-gene pairs including 70 microRNAs and 661 genes predicted by both our results and miRanda algorithm  Click here for file

Paper: PMC2999346
